Source: Rummagene, which extracts columns of genes from supplementary tables. Genes are given as human symbols even where the study used another organism, and not in the table's order.

Genes (1085): ABCA10, ABCB9, ABCC8, ABCF2, ABHD14B, ABR, ABTB3, ACAP3, ACD, ACKR2, ACSBG1, ACSF2, ACTR1A, ACY3, ADAM18, ADAM29, ADAMTS19, ADAT3, ADCY3, ADCY9, ADORA2A, ADSL, ADSS2, AEN, AFG2B, AGO4, AGTPBP1, AK1, AKIRIN2, AKR1A1, ALDH18A1, ALDOA, ALG10, ALG10B, ALG6, ALKBH8, AMIGO3, ANKDD1B, ANKRD33, ANKS4B, ANO5, AP2M1, APC2, APOA4, APOBEC1, APOL6, APPBP2, ARAP2, ARAP3, ARB2A, ARHGAP23, ARHGAP39, ARHGAP4, ARHGAP40, ARHGDIA, ARHGEF10L, ARID1B, ARID4B, ARPC3, ARRB2, ART5, ASB13, ASCL1, ASIC1, ASIC3, ASTN1, ASZ1, ATE1, ATG9B, ATOSA, ATP5PD, ATP5PF, ATP6V0E1, ATP6V0E2, ATP6V1G3, ATP8B1, ATXN1, AURKC, B3GALT4, B3GAT2, B4GALT5, BAHCC1, BANP, BARX1, BAX, BAZ1B, BAZ2A, BBS12, BCAR3, BCKDHA, BCL2L1, BCL2L11, BCL2L2, BCL2L2-PABPN1, BCL3, BLM, BMAL1, BNC1, BOLA3, BPNT2, BRK1, BSN, BTBD17, BTN1A1, C10orf95, C14orf119, C14orf39, C17orf67, C1QC, C1RL, C2orf72, C4A, C4B, C4B_2, C6orf58, C6orf89, C7orf33, C8orf58, C9orf153, C9orf40, CA11, CA5B, CAAP1, CADM1, CADPS2, CALCB, CALHM3, CALML5, CAP2, CAV2, CAV3, CCDC169, CCDC169-SOHLH2, CCDC186, CCDC190, CCDC39, CCDC87, CCDC93, CCN4, CCND1, CCNE1, CCNL2, CCP110, CD80, CD96, CDC42EP3, CDC6, CDC7, CDIP1, CDK10, CDK16, CDK5R2, CDK5RAP1, CDKN2B, CDO1, CELSR2, CENPB, CEP44, CEP70, CEP83, CERS6, CFAP251, CFAP410, CFAP57, CFAP92, CFD, CGA, CGB8, CGREF1, CHCHD7, CHD6, CHD9, CHIC1, CHKA, CHODL, CHORDC1, CHPT1, CHRNB3, CHST8, CHTOP, CITED4, CLASP2, CLCN4, CLDN16, CLDN2, CLEC2L, CMIP, CMKLR1, CMTM6, CNDP1, CNIH1, COCH, COPB1, COPS6, CORIN, CORO1A, CORO1B, COX10, COX14, CPA5, CPD, CPLANE1, CPSF4, CRAT, CRB2, CRELD1, CRELD2, CRYAB, CSAD, CSAG1, CSF3R, CSRP2, CST2, CSTF2T, CT45A1, CTDSP1, CTSZ, CXCL5, CXCL9, CXCR3, CYB561, CYB5R1, CYFIP1, CYP27C1, CYP4F22, CYP8B1, CYRIB, CYSLTR2, DBNL, DCAKD, DCBLD1, DDX28, DDX41, DDX54, DEDD, DHRS11, DHX30, DIABLO, DIAPH2, DLG5, DMXL1, DNAAF4, DNAI4, DNAJB1, DNAJC17, DNAJC21, DNASE1, DNASE1L2, DNASE1L3, DNTT, DOCK5, DOK4, DOT1L, DPH3, DRC12, DRC4, DRD2, DSC2, DSEL, DSG1, DTX1, DUOXA2, DYRK2, DYRK4, EEPD1, EFCAB13, EFCAB5, EFEMP1, EFHC2, EGFL8, EGR1, EHMT2, EIF2B2, EIF3C, EIF4E, EIF5, EIF5B, EMC6, EMC9, EMCN, EME1, EMILIN1, EMILIN2, EN2, ENDOG, ENTPD4, ENTPD5, EPB41L1, EPB41L3, EPB41L4A, EPCIP, EPGN, EPHB3, EPN2, EPS8L1, ERBIN, ERVW-1, ESYT1, ETFBKMT, EXOC2, EXOC6, EZH2, FABP2, FAM135B, FAM156B, FAM169A, FAM174B, FAM241A, FAM47B, FAM78A, FAM9B, FATE1, FAU, FBXL8, FECH, FEZ2, FGD4, FGF3, FGF9, FGFR2, FGFR4, FGL1, FIGLA, FKBP7, FKRP, FLNB, FLT3, FOXJ3, FOXN3, FPGS, FSCB, FZD2, FZR1, GABPA, GABPB1, GABRA4, GAL3ST3, GALNTL6, GALT, GBP4, GEMIN6, GET1, GFPT1, GGA1, GGA2, GIPC3, GJD2, GJD3, GLB1, GLIS3, GLP2R, GLRX2, GLYAT, GMPPB, GNA15, GNAL, GNPAT, GOT1, GPR119, GPR135, GPR142, GPR176, GPR3, GPR52, GPR84, GRHPR, GRID2IP, GRIK5, GRM8, GRPR, GSDME, GSTM4, GTF2IRD1, GTF3A, GUF1, H4C16, H4C3, HDDC3, HDGFL2, HEATR5A, HECA, HECTD2, HECTD4, HES4, HGF, HIC1, HIGD1C, HILPDA, HIP1, HIVEP1, HIVEP3, HK2, HMGB4, HMGXB4, HMHB1, HNRNPU, HOOK2, HOOK3, HOXA11, HOXB6, HPDL, HPS3, HRH2, HS2ST1, HSP90B1, HTR2A, HYI, IDS, IFT22, IFT43, IGDCC3, IGF1R, IGSF23, IGSF3, IKZF4, IL11RA, IL17C, IL17RB, IL1RAP, IL3, IL36B, IL36R, IL3RA, IL9, ILK, ING5, INPP4B, INPPL1, INSRR, IPO13, IPO7, ISG20L2, ITLN1, ITLN2, JAGN1, JAK1, JHY, JRK, JTB, KBTBD3, KCNE1, KCNG3, KCNH5, KCNK10, KCNU1, KCTD18, KDM3B, KDM5B, KIAA0930, KIAA1958, KIF26B, KIF3C, KIFC1, KIRREL1, KIT, KLF11, KLHDC7B, KLHDC8A, KLHDC8B, KLHL30, KLHL33, KLK6, KLK7, KLK9, KRABD1, KRT39, KRT72, KRT77, KRT79, KRTAP13-3, KRTAP13-4, KRTAP4-1, KRTAP5-1, KXD1, KYNU, LACTB2, LAMB1, LCE2D, LGALS1, LHX5, LHX9, LIMA1, LIPE, LLGL2, LMX1A, LPAR6, LPGAT1, LRFN1, LRRC10, LRRC59, LRRC63, LRRC71, LRRC72, LRRN4CL, LYG2, LYSMD1, LZTR1, MAB21L1, MAEL, MAFG, MAGEA8, MAMSTR, MAP1B, MAP1LC3B2, MAP3K12, MAP3K13, MAP3K2, MAP7D2, MAPKAPK3, MARVELD2, MAST2, MATN1, MAX, MBD3, MBP, MCM4, MCPH1, ME1, MED1, MEF2A, MEOX1, METAP2, METTL21A, METTL22, METTL25B, METTL2B, METTL5, MFAP4, MIB1, MIB2, MICALL1, MICOS13, MIDEAS, MIDN, MIER2, MINAR1, MISO1, MIXL1, MKKS, MKLN1, MKRN2, MKRN3, MLEC, MMAA, MOB3A, MOGAT1, MON1B, MORN5, MPRIP, MRAS, MRPL34, MRPL35, MRPL57, MRPS27, MST1R, MT1B, MT1E, MTFMT, MTIF2, MTRR, MYADML2, MYBBP1A, MYBPHL, MYEF2, MYL9, MYLK, MYO1C, MYO1F, MYO5A, MYPN, MZT2A, NAA38, NADSYN1, NAPB, NAPRT, NASP, NBL1, NBPF1, NCAM1, NCKAP5L, NCOR2, NDRG2, NDST1, NECAB1, NECTIN2, NEK8, NEO1, NETO2, NF1, NFIB, NHSL3, NID1, NINJ1, NIP7, NIT2, NKX2-4, NKX3-2, NLGN3, NLRC5, NLRP13, NLRX1, NOA1, NOBOX, NOC4L, NOL4L, NOXA1, NPDC1, NTM, NTN5, NUDCD2, NUP210, NUP43, NUP88, NUTF2, NWD2, ODAD3, OGN, OPTC, OR10G3, OR1F1, OR1G1, OR1S1, OR2AG1, OR2G2, OR2G3, OR2L2, OR4C11, OR4S1, OR52D1, OR52H1, OR5M10, OR6B2, OR6K6, OR6S1, OR7D2, ORAI1, OSBPL10, OSGIN1, OSTC, P2RX7, PANX2, PARP4, PAXX, PCBP4, PCDH1, PCDH20, PCDHA11, PCDHA12, PCDHB3, PCDHB8, PCDHGB7, PCLO, PDCL, PDE4C, PDIA6, PDSS1, PFAS, PFKFB1, PGBD2, PGLYRP4, PGM5, PHACTR2, PHACTR4, PHETA1, PHF21A, PHLPP1, PHOX2A, PHOX2B, PI4KB, PIAS1, PIAS2, PIDD1, PIK3CA, PITPNC1, PITX1, PKDCC, PKIB, PLA2G4A, PLAAT1, PLCB2, PLEKHA1, PLEKHA3, PLEKHB1, PLEKHH2, PLLP, PLP1, PLPP1, PLPP6, PLXNA4, PMS1, PNP, PNPLA3, POLR1B, POLR1G, POLR2C, POLR2E, POLR2J2, POLR2M, POLR3C, POLR3H, POR, POT1, PPFIBP1, PPFIBP2, PPP1R10, PPP1R13L, PPP1R1C, PPP1R26, PPP1R3D, PPT2, PRICKLE2, PRKD1, PRLR, PROB1, PROSER3, PRPF18, PRPS1L1, PRR14, PRR32, PRRC2B, PRRX1, PRSS8, PRXL2C, PSMB1, PSMC3IP, PSMD8, PSORS1C2, PTF1A, PTPN3, PTPRD, PTPRQ, PTPRS, PURA, PURG, PWP2, PYDC2, QRSL1, QSER1, QTRT1, R3HCC1L, RAB11FIP4, RAB5C, RABEP1, RAC3, RAD54B, RAET1E, RAI1, RAI14, RANGAP1, RARS2, RBKS, RBM26, RBM39, REDIC1, RELCH, REPS1, REV1, RFX6, RHO, RIMOC1, RIMS4, RNF103, RNF126, RNF157, RNF167, RNF19A, RNF40, RNGTT, RNLS, RORB, RPE65, RPL13A, RPL7, RPS15A, RPS5, RPS6KA1, RRAGD, RRAS, RRP9, RSBN1, RSPH1, RSPO4, RSRP1, RTBDN, RTL1, RTN1, RUNX3, RUSC1, RUSF1, S100A2, S100A5, SACK1G, SACM1L, SALL1, SALL3, SALL4, SARNP, SAXO5, SBK1, SCAI, SCAMP3, SCAMP4, SCARA3, SCARB1, SCARB2, SCARF1, SCRT1, SDF4, SDK1, SEC22B, SEC24D, SEC61B, SEC62, SEMA3E, SEMA4D, SEMA4G, SEMA5A, SEMA6C, SEPTIN4, SERGEF, SERINC5, SERPINC1, SERPINI1, SESN3, SFI1, SGCZ, SGO2, SH2B2, SH2D2A, SH2D6, SHC2, SHCBP1L, SHD, SHISA6, SHKBP1, SIGLEC9, SIGLECL1, SIL1, SINHCAF, SIRAL1, SIRAL2, SLAMF1, SLC12A5, SLC12A8, SLC12A9, SLC19A3, SLC22A8, SLC22A9, SLC23A3, SLC25A38, SLC26A2, SLC26A8, SLC2A3, SLC2A4RG, SLC30A10, SLC30A3, SLC30A4, SLC35D4, SLC35E1, SLC39A12, SLC39A7, SLC50A1, SLC66A3, SLC9A6, SLN, SMAD3, SMARCAL1, SMARCD3, SMIM15, SMIM18, SMIM22, SMR3A, SNRK, SNTG1, SNU13, SNX30, SOS1, SP7, SPAG1, SPAG8, SPINT3, SPRR2E, SREBF2, SRF, SRSF6, SS18L2, SSC5D, SSH1, ST20-MTHFS, STAG1, STAG2, STAM2, STAT1, STAT3, STBD1, STC2, STIMATE, STIMATE-MUSTN1, STK35, STK38L, STKLD1, STN1, STOML2, STPG2, STRN, STRN4, STX3, STXBP5, SUGP1, SULT1A2, SULT1A4, SULT4A1, SUMO3, SUPT20H, SUPV3L1, SUSD3, SYCE3, SYNC, SYT1, SYT12, TAAR6, TACC3, TACO1, TAPT1, TBC1D4, TBX2, TBXA2R, TCF19, TCF7, TCIRG1, TCL1B, TDP1, TDRD12, TEK, TEX101, TEX26, TFAP2E, THAP11, THBS3, THEMIS, TICAM1, TICAM2, TIMM22, TIMM9, TJP1, TK2, TLCD1, TLE5, TMEM125, TMEM150B, TMEM163, TMEM186, TMEM190, TMEM200C, TMEM208, TMEM218, TMEM239, TMEM270, TMEM44, TMEM63B, TMEM86A, TMEM91, TMPPE, TNFRSF19, TNIP2, TOM1L1, TOMM22, TOP3B, TOX3, TP53RK, TPP1, TPRA1, TPRX1, TRABD2B, TRAF6, TRAM1L1, TRH, TRIB1, TRIM36, TRIM47, TRIM49, TRIM49C, TRIM49D1, TRIM63, TRIM69, TRIM74, TRMT112, TRMT9B, TRPM8, TRPT1, TSC22D1, TSC22D3, TSPAN18, TSPAN5, TTC28, TTC7B, TTI2, TUBB1, TUBB4B, TUBGCP3, TXLNG, TXNDC8, U2AF2, UBA52, UBA7, UBALD1, UBE2L3, UBE2Z, UBN2, UBQLN3, UBXN2A, UNC13B, UNC79, UQCRQ, USO1, USP25, USP44, VAX1, VCL, VEGFA, VEGFC, VMP1, VPS11, VPS39, VPS4A, VRK3, VSNL1, VWA5A, WDHD1, WDR11, WDR26, WDR35, WDR73, WDR83, WNK1, WNT10B, WNT2B, WNT6, XAGE1B, XKR9, XKRX, XPO6, XRCC4, YBX2, YJU2B, YWHAQ, ZBED8, ZBTB14, ZBTB26, ZBTB34, ZC3H14, ZFP36L2, ZFP62, ZFYVE19, ZFYVE9, ZIC4, ZNF100, ZNF121, ZNF217, ZNF232, ZNF385A, ZNF473, ZNF491, ZNF511, ZNF514, ZNF552, ZNF561, ZNF583, ZNF598, ZNF613, ZNF630, ZNF638, ZNF684, ZNF688, ZNF711, ZNF717, ZNF730, ZNF774, ZNF776, ZNF785, ZNF821, ZNF843, ZNF888, ZSCAN18, ZYG11A
Column: 12864_2023_9754_MOESM2_ESM.xlsx-restriction_cut_guides-Unnamed_2
Caption: is loss of a small number of guides that contain these cut sites (~ **1**)  Supplementary Material 2

Paper: PMC10614335
